Paper: PMC7332985
Gene lists read by software from the paper's tables and supplementary files (Rummagene). Names were converted to human gene symbols, whatever the organism studied; row order is not kept.

Column: EMBR-21-e50287-s005.xlsx-Gene_sets-Dataset_EV3_Gene_set_enrichment_analysis_of_RNAseq_data_of_customized_pathways
Caption: amino acids; Val, Leu, and Ile degradation; Arg and Pro metabolism; and glutathione metabolism (**Dataset EV3**)  Datset EV3  Click here for additional data file
Genes (161): NDUFAF4, COX6B2, COX11, COA5, NDUFS1, FDXR, TTC19, UQCRC2, FDX2, ATP5MK, COA3, NDUFS2, LRPPRC, ATP5F1A, MT-CO3, SDHAF1, COX20, NDUFS8, NDUFA5, MT-ND5, ATP5F1C, ATP5F1E, MT-ATP6, NDUFA3, UQCC1, UQCR11, HIGD1A, COX6B1, FOXRED1, PET100, UQCRB, ATP5MC1, MT-ND2, NDUFB1, NDUFS5, SDHAF4, COX15, COX19, MT-ATP8, NDUFAF5, NUBPL, CMC2, COX14, COA7, UQCRFS1, UQCRC1, NDUFAF7, NDUFB10, CYC1, COX4I2, NDUFA7, COX7A1, SDHC, COX7C, NDUFAF1, MT-ND1, SDHA, ATPAF1, NDUFA11, PNKD, NDUFA1, NDUFS6, ATP5MJ, SURF1, CHCHD7, ATP5PO, NDUFA12, NDUFA2, COX7A2, TACO1, NDUFS3, UQCC3, NDUFB2, MT-CO1, COX5B, ATPAF2, NDUFC2, COX4I1, NDUFB5, NDUFAF6, DMAC2, NDUFB8, NDUFB9, COX7B, COXFA4, UQCRQ, SCO1, TMEM177, TMEM70, COA4, ATP5ME, MT-CO2, SDHB, NDUFB3, DMAC1, ATP5PF, COXFA4L2, ATP5MG, COX7B2, NDUFAB1, COX8C, SDHAF3, NDUFA13, ATP5MC3, LYRM7, COX8A, NDUFA10, MT-ND3, HIGD2A, UQCC2, ATP5F1B, ATP5PB, HCCS, COA1, COX18, ATP5MF, SDHAF2, COX6C, NDUFV2, COX7A2L, NDUFA9, NDUFAF3, NDUFB4, COA6, SCO2, COX16, NDUFS7, COX6A1, UQCR10, NDUFS4, NDUFA6, OXA1L, COX6A2, MT-ND4L, MT-ND6, NDUFB11, CMC1, MT-CYB, NDUFV3, NDUFB7, NDUFC1, COX10, UQCRH, BCS1L, NDUFA8, ATP5PD, SDHD, PET117, UQCRHL, NDUFB6, ATP5F1D, TMEM186, MT-ND4, NDUFAF8, COA8, ATP5MC2, SMIM20, COX17, NDUFV1, ATP5IF1, COX5A

Column: EMBR-21-e50287-s005.xlsx-Gene_sets-Unnamed_1
Caption: amino acids; Val, Leu, and Ile degradation; Arg and Pro metabolism; and glutathione metabolism (**Dataset EV3**)  Datset EV3  Click here for additional data file
Genes (30): DLD, IDH1, SDHC, DLST, ACO2, SUCLG2, PC, SDHB, SUCLG1, MDH2, IDH2, CS, IDH3G, PDHA2, OGDHL, SUCLA2, PDHA1, DLAT, OGDH, ACLY, MDH1, SDHD, PCK2, PCK1, IDH3B, FH, PDHB, ACO1, IDH3A, SDHA
